Paper: PMC9181755
Source: Rummagene, which extracts columns of genes from supplementary tables. Genes are given as human symbols even where the study used another organism, and not in the table's order.

Column: jcm-11-03223.nxml--Other
Genes (5): GFAP, TLR4, BCL2, DAB2IP, BDNF
